Source: Rummagene, which extracts columns of genes from supplementary tables. Genes are given as human symbols even where the study used another organism, and not in the table's order.

Genes (16): BAZ2B DIDO1 ING2 ING3 ING4 ING5 KDM7A KMT2E PHF13 PHF2 PHF21A PHF23 PHF8 RAG2 SP140L TAF3
Column: 13072_2020_328_MOESM3_ESM.xlsx-Array_info_summary-Unnamed_0
Caption: To more comprehensively define the histone interactions of the **3**  Additional file 3: Table S2. Histone Peptide Microarray Results. Excel Tab Peptide List is a compiled list of the entire 293 histone peptide library with amino acid sequence ranges. Excel Tab Peptide Array Grid Map is a table representing the pattern in which peptides have been printed for the peptide microarray. Each number corresponds to the peptide number designated in Peptide List. Excel Tab Average Signals is a compiled set of binding data: chromatin reader at 0.5 μM vs. entire 293 peptide library. Data is presented as the average and standard deviation of 4 replicates. The average signals are colored to indicate signal intensity with green being strong and white being weak/low. Excel Tab Array Heatmap contains a condensed form of Average Signals data displaying an average of 4 replicates for each chromatin reader tested and individually formatted to demonstrate binding specificity. Key: red= stronger relative binding; blue = weaker relative binding. Excel Tab Array info summary is a table summarizing the domains, sequence coverage, array signal range, and noise for each of the GST-tagged readers assayed on the peptide microarrays

Paper: PMC6979384
